Paper: PMC13040216
Source: Rummagene, which extracts columns of genes from supplementary tables. Genes are given as human symbols even where the study used another organism, and not in the table's order.

Column: ccr-25-2234_table_s8_suppts8.xlsx-Supplementary_Table_S8-Unnamed_3
Genes (416): ZFYVE26, PIEZO2, TMEM164, CBFB, CWF19L1, VANGL2, NLGN1, NEK4, USP28, TMEM145, ABR, DGKK, CCDC88B, PLXNB2, DNAJA4, DCHS2, FNDC7, FRMPD4, CRISPLD2, TSHZ3, KMT2C, PCDHA13, ZNF689, BOC, SULT1C3, NRAP, PGAP6, RAPGEF6, NOSTRIN, PDLIM3, NPNT, NME7, COG8, BICC1, CACNA1S, WDR13, STOX2, MARCO, CLEC3A, COL6A1, NEBL, DUSP29, PRKD3, INF2, KLF15, SMPD3, HSPA13, MCM9, CTF1, RBM27, CCNL2, LETM1, EPN2, NRROS, RNF213, MLLT10, DCAF12L2, ZNF561, FRMPD1, CAPN6, RYR3, ARAF, ZNF324, RNF207, TRPM1, THSD7B, MALRD1, OGDH, PLEKHB1, PLAT, SPEG, GPX4, ZNF691, PABPC4L, RYR1, GPD1, GPATCH8, CD300LG, ADAMTSL3, CCKBR, FAT1, KCNN4, SF3A1, IRAK1, PCDHGA4, SPMIP7, NMRAL1, SLC2A4, PRDM1, CLTA, C1orf56, NLRP1, ADGB, PPM1H, DCAF12, CDH9, TTYH1, GCNT4, FGFR4, FAM13B, NAPA, SCN4A, TIPE2, FLII, LRPPRC, BTAF1, KCNIP4, CASR, MBD5, ATP8B2, MYO3A, ERN1, PREX1, COL19A1, UGGT2, CDK12, CERKL, C2, DNAH3, PCDHA2, PCED1B, MED26, AKT1, GLI1, EIF3A, KRT12, APPBP2, DNAI4, PCDHGA2, WDFY4, NEB, GABRB1, AATF, MPZL2, CCDC107, JAK1, ZFHX4, CCAR1, C2orf81, FGB, TTC6, AGTR2, ABRAXAS2, SLC35B1, TDRKH, PFKM, HSPA5, CLCA4, AP1G2, ADCY6, POGLUT3, TTLL11, SPEN, PKD1, USP42, LRP3, PADI1, TP53, PIK3CA, AHRR, INSR, LINGO3, CCDC80, HEMGN, TENM1, UMODL1, RASGRF1, SYCE1, TTN, EPPK1, LOXHD1, IRF2, ANKUB1, SERPINB3, CDKL1, PXDNL, ABCA10, SFI1, PDE2A, ZNF423, SASH1, TUBA3C, ITPR1, NCAPD2, PIGO, PARP15, USH2A, MED12L, DST, IER2, RELN, PLXNA4, ZBTB18, PRKDC, RALGPS1, ONECUT1, PCDHA1, SCRT2, SLC22A12, ZFP3, HOXB13, C6orf163, CLCN1, CDR2, AGBL1, H4C2, HYDIN, ARPP21, BACH2, MYH13, MCOLN1, DCTN5, PPP1R26, ABCB8, CP, PRC1, FBXO32, NCOR1, CLIC5, FBP1, QRICH2, MTMR7, CREBBP, SEC31B, HMCN2, LDHC, EZR, AGAP2, BTNL3, TEKT5, SVEP1, KCND1, TTC7A, CDH23, SIPA1L2, ARID1B, LPA, SLC26A8, PRAG1, STMN3, ADRB1, RSPH6A, MRPL28, ANKRD33B, ZNF407, LAIR1, HKDC1, TRPM4, PCTP, PIAS2, MYH10, NR1H2, ISLR2, ADAM22, RB1, ABCA2, ITPKC, LSR, UHRF1, CASZ1, PROM1, OBSCN, GPR179, PLXNA2, SLC13A2, ODAD4, NEFL, CDC42BPB, B4GALNT2, MYOF, ZNF331, NRK, PRRC2A, ATP10A, HDAC4, C9orf78, LMNB1, SPAG1, ZFHX2, ATP10B, ZSWIM6, KRTAP9-4, FBXO24, CUL4A, RXRB, ATP7B, SLC25A20, ILDR2, NRXN3, TCF20, ALPK3, DNAH5, KLHL25, HERC1, ZBTB9, CACNA2D2, NDE1, MAST2, PDCD11, MOG, CRTAC1, DNER, LGR6, ZNF618, FBN3, PPM1E, TMEM151B, SLC44A1, KCNT1, CHST11, TET3, SEC24B, ASAP2, KLHL17, LAMA5, PAX8, NOTCH3, IFFO1, TMPRSS9, ANK2, HGF, ZBTB48, PTPRN2, ANKRD11, CUL7, PLCL1, ZNF572, GAPVD1, CYP4A22, CLEC4G, HIF1A, BAG4, FCHSD2, PDLIM7, CASK, SLC7A7, ABCA13, ILDR1, GRHL1, ANKRD50, KIAA0319, YARS1, MYCBP2, BRIP1, AGBL3, CEP112, CD99L2, INSM2, NSD1, CELSR1, ASAH1, CHST8, PAN3, SPAG5, MRPS7, EAPP, APOB, MUC22, MSX2, HCN2, PKLR, ERBB2, TSPYL5, GAD2, FOXA1, CLEC10A, NGLY1, STRA6, AXIN2, KIF4B, FLG, PTPRD, CCN4, ZNF749, BRD8, SERPINA6, GYS2, OTOL1, ENTHD1, SLC26A4, SETX, LONRF3, PRR23A, ROBO3, PCDHB5, ZPLD1, SLITRK3, SNX15, DZIP1, NELL2, KRT26, SYBU, ZKSCAN3, NRG3, LYST, WDR11, FAT3, ITIH1, EPN1, PCDH10, PAEP, ARHGDIA, PTGS1, CACNA2D3, DNAH8, KAT6A, UFD1, ADAMTS12, TFR2, SLC30A6, MSC, CGA, FREM3, SYNE1, GBP3, CCDC157
